Source: Rummagene, which extracts columns of genes from supplementary tables. Genes are given as human symbols even where the study used another organism, and not in the table's order.

Genes (16): ADGRG5, ARHGAP8, CD300LD, CEBPE, DERPC, ELN, FAM86B2, MCRIP2, PIK3R6, PLXNA4, PMP22, RNASE3, SH3RF3, SLC29A1, TMEM144, WDR90
Column: fcvm-09-961305.nxml--Unnamed_1
Caption: demonstrate the volcano map of DEmRNAs and the heat map of top 50 DEmRNAs. **Table 2**  Top 10 up/down-regulated DEmRNAsAP000867.4RNASE3ARHGAP8CEBPEAC103792.1TMEM144SLC29A1ADGRG5PIK3R6PMP22WDR90FAM86B2CD300LDMCRIP2DERPCPLXNA4ELNIGKV1-8PGAM1P7SH3RF3

Paper: PMC9362860
